Paper: PMC8135340
Source: Rummagene, which extracts columns of genes from supplementary tables. Genes are given as human symbols even where the study used another organism, and not in the table's order.

Column: ilab010.nxml--Abbreviation
Caption: Table 1 with a summary of the immunological characteristics for each animal model and **Table 2**  Immunological Protein FunctionsMAVSTBK1NFκBIFIH1/MDA5IRF3 and IRF7STAT1STAT2IFNARIL28RAIFNGRType I IFNsType III IFNsIL-2IL-6IL-7IL-8IL-10IL-18IL-1βIFNγG-CSF/CSF3MCP-1/CCL2IP-10/CXCL10MIP-1α/CCL3TNFGM-CSF/CSF2ACE2
Genes (14): TBK1, IFNAR1, IFNLR1, IL10, ACE2, IL2, MAVS, STAT2, IL18, TNF, STAT1, IL6, IFNGR1, IL7
